Paper: PMC7642810
Source: Rummagene, which extracts columns of genes from supplementary tables. Genes are given as human symbols even where the study used another organism, and not in the table's order.

Column: fonc-10-573502.nxml--Protein
Caption: functions in tumorigenesis and therapeutic response of cancers are summarized in each repair pathway (**Table 1**)  HAT and HDAC mediating the acetylation of repair proteins and exact lysine sitesHDAC6, HDAC10HDAC6HDAC1SIRT3SIRT1, HDAC1SIRT7SIRT1SIRT1, HDAC4, SIRT2, HDAC2HDAC3SIRT1, SIRT3SIRT1, HDAC6, SIRT6HDAC6,SIRT1SIRT2
Genes (24): APEX1, ATM, CCAR2, DDB1, DDB2, ERCC5, EXO1, FEN1, MLH1, MSH2, MSH6, NABP2, NEIL2, OGG1, PARP1, PCNA, PRKDC, RAD51, RAD52, RPA1, RRM2, TDG, XPA, XRCC6

Column: fonc-10-573502.nxml--HDAC
Genes (7): HDAC1, HDAC3, HDAC6, SIRT1, SIRT2, SIRT3, SIRT7
